Gene lists read by software from the paper's tables and supplementary files (Rummagene). Names were converted to human gene symbols, whatever the organism studied; row order is not kept.

Genes (301): CALM2, UBE2T, MRPL20, MRPL18, RPS26, LRR1, NME1, SAE1, PMAIP1, HMGB2, RALY, TRIR, MRPL14, CNBP, CHCHD3, ATP6V0B, KHDRBS1, RPL19, RPS15, STMN1, HINT2, TMEM106C, RPL8, SIGMAR1, TXNL4A, HNRNPD, RPL32, NAXE, RAN, CDCA3, CENPM, PHLDA2, ANAPC11, SRP9, COPS9, SET, USP1, RPL27A, HES6, NEK2, PRELID1, H2AZ1, RPLP2, RPS3, RPS8, RPLP1, DCTPP1, MLF2, PSMB5, CKLF, GAMT, EEF1B2, HSPB1, CDC20, MYBL2, DBI, TXNDC17, CDCA8, CENPW, GNB2, ARPC5L, SNRPE, RPS14, HES4, KNSTRN, BCL7C, DEK, LSM3, TMPO, FEN1, RHNO1, RPL39L, CYC1, METRN, ZWINT, JPT1, TOMM40, RPS19, HRAS, POLR3K, RPL15, SNRNP25, TXN, NDUFAF8, EEF1D, PDCD5, CCNB1, CYCS, UQCRFS1, CENPA, PIMREG, HMGB3, PLK1, PAFAH1B3, SLC25A5, PRR11, H2AZ2, RPL35, GTSE1, MAD2L2, HMGB1, RPSA, TYMS, C1QBP, NUDT1, TFDP1, TK1, RPL12, HMGN1, MPC2, LSM4, SDF2L1, TUBA1C, SIVA1, EIF5, HMGN2, SLC25A6, UQCR10, TUBG1, HNRNPAB, FOXM1, RABL6, MRPL12, MZT1, SSNA1, LSM5, PXMP2, PPIA, LSM2, COX8A, RPS28, AURKA, C12orf75, RPS20, TUBA1B, RPS6, RAMP1, YBX1, TUBB, CKS1B, PTGES3, SNRPG, SRA1, TOMM22, STUB1, RPS29, TOP2A, GLRX5, POLD2, PCLAF, ATP5F1D, UBE2I, PFN2, SPC25, CDKN2D, NRGN, RPL14, H2AX, RPS5, SRSF3, RPL10, SNRPB, RNPS1, CENPF, DUT, PIN1, POLR2J, MARCKSL1, CFL1, TMSB4X, CDK4, CENPX, PFDN2, RPL30, SNF8, MZT2B, NHP2, ECI1, TUBB6, UBE2C, UQCC2, MAD2L1, CBR3, MEA1, CENPV, GTF3A, NOP10, SNRPD3, TOMM5, TIMM10, RPL29, RPS13, EIF5A, ATP5MC1, AURKAIP1, NUSAP1, UQCC3, MT2A, NUCKS1, MACROH2A1, PPDPF, UQCRH, DBF4, MICOS10, RPS16, SNRPF, UBE2S, H1-10, CDKN3, CDKN1A, RHEB, ASF1B, SUMO2, SERBP1, RPL37A, ATP5MG, RPL41, RPL21, H3-3A, ANP32B, CHCHD2, YBX3, PLP2, CDCA4, SLIRP, ARPC1A, SGO1, RPS9, NDUFS6, PSMC3IP, RPL7, UBE2L3, CCDC34, RPL7A, TUBB2B, ITGB1BP1, DHFR, CENPN, JTB, SNRPD1, RRM2, RPL23A, LSM7, RPL13A, RPS23, CKS2, CCNB2, NENF, PPM1G, CPNE2, BTG3, TUBB4B, MRPL57, RPL18A, CDK1, DTYMK, MZT2A, RPLP0, HSPE1, POP7, H4C3, ST3GAL4, HINT1, PFN1, DYNC2I2, ERH, CCM2, CHLSN, STOML2, RANBP1, RPS12, MRPL37, ARHGDIA, MKI67, RPS2, RPL18, MRPL41, PBK, TPX2, BIRC5, BAALC, DYNLL1, PTMA, SRSF9, RPL36, GGCT, NME4, MRPL51, PTTG1, HMGA1, BANF1, SRM, OAZ1, ARL6IP1, RAC3, RPL4, TRAF4, S100A16, CACYBP, C9orf40, RPL13
Column: 12967_2020_2647_MOESM16_ESM.xlsx-DEG_ofCluster0_over3Clusters-id
Caption: the value of myAUC in the three cluster model of Fig. 5a (Additional file **16**)  Additional file 16. AUC values from the single cell RNAseq (Related to the Figs. 5 and 6). The differentially expressed genes from the clusters of TS13-64 were obtained from Seurat algorithm. Regardless of the resolution parameters (or the number of clusters), the driver-gene enriched cluster was always marked with the glioma related long noncoding RNAs [59]

Genes (134): PEBP1, GUK1, PRDX5, PGK1, MSN, IFI6, INSIG1, TM4SF1, LGALS3, DYNLT3, PSENEN, PTN, CST3, FABP7, BRK1, CDKN2B, HILPDA, TNFRSF21, SERF2, MGLL, TBCA, RABAC1, FAM162A, LEMD1, GLUL, VAMP5, CXCL10, PDPN, ZNHIT1, YWHAH, S100B, LDHA, TSC22D3, PDLIM4, SPRY2, MT1X, LIMS1, NTRK2, GFAP, SARAF, MSMP, SAT1, FTL, CRYAB, BEX3, CLIC1, LGALS1, B2M, ARLN, COPRS, SEC61G, GAP43, ISG20, BTG1, CHPF, NPTX1, BNIP3L, ZFP36L1, OAF, PKM, CXXC5, COL6A2, NRN1, S100A6, CLEC2B, FAM3C, CDKN2A, CAV1, CD99, ODC1, AKAP12, CHI3L1, DUSP4, TMSB10, TCEAL9, BST2, LY6E, FTH1, IFI27, YBX3, CCNI, S100A11, EMP1, PHLDA1, VAT1, S100A10, PNRC1, IFITM3, CA12, ANXA1, NAMPT, TSC22D1, VIM, OAZ1, IGFBP5, GABARAPL2, CD63, MYL6, CETN2, CHMP2A, GNAI2, TPPP3, PKIB, BNIP3, SPRY1, ID4, S100A13, GAPDH, TMSB4X, SH3BGRL3, NPC2, NEFL, DEPP1, DDIT4, EMP3, CEBPD, CD9, ALKBH7, RAB7A, MAP1LC3B, CHST2, GNAS, PLAAT4, BAMBI, UBE2L6, CNN3, COMT, FKBP8, GLRX, TPI1, TCEAL7, BAALC, MGP, PMP22
Column: 12967_2020_2647_MOESM16_ESM.xlsx-DEG_ofCluster1_over3Clusters-id

Genes (589): RBM4, DNM1, MACF1, UPF2, ZNF83, THOC2, MICAL1, CENPF, ING4, ARID4A, CSPG4, SIRT7, ANGPTL4, SOX4, CRYZL1, SSB, PHKG1, PDIA3, PIAS2, GGNBP2, CCNL1, HSP90B1, DCLRE1C, RBM25, QSOX1, PGM2L1, GTPBP3, ENO2, SDCCAG8, CD151, GOLGB1, A2M, MAN1B1, KANSL1, CLU, SIRAL2, PROX1, AURKB, HEPN1, RSBN1L, NAT9, DST, MPHOSPH8, ASNS, ABI2, LGALS3BP, SON, THSD7A, SAMD9, COL5A1, MATCAP1, XPO1, ZNF680, SNRNP200, GTF2I, PCOLCE2, RBM6, TRABD, PPIB, SHC1, TARBP1, HOOK2, TPR, PDS5B, SPPL2B, DDX5, ATP1B3, SKIC3, TTC19, SLC25A37, AEBP1, FDPS, SERPINH1, NOP56, GGA1, NEMF, ZBTB20, SPTBN1, FBLN1, ATP1A1, SUN1, APMAP, OFD1, HELLS, LDLR, PAXBP1, PROSER3, FLNA, LRP1, TTC17, LPIN1, PLEKHG5, SYNC, CHD9, CD46, VMP1, RIF1, PHF14, HMGXB3, ASH1L, CCDC80, IARS1, SLC3A2, TRIM13, SLC27A3, DDX11, CLTC, ASPM, CLASRP, APOLD1, NDUFS2, HNRNPDL, HNRNPH1, PKN2, NID1, CAND1, PCSK7, HPS4, TRMT1, ELMOD3, SAT2, HLA-C, IGSF8, ADAM12, NUP107, GRIA2, IPO9, ASPSCR1, DDX39A, DDX24, PDIA4, GON4L, AKAP9, GLS, YJU2B, RASA4, RNF213, PRKCSH, C21orf58, NT5C, GINS4, IFI44, LAMB2, AUTS2, ATP6AP2, STX16, SUGP2, FGFR1, PNN, ACAP3, SLC75A1, PLOD3, PLXNB2, RHOT2, MT-ND3, STIM2, HES1, NELFCD, SF3B1, FZD3, POLR2J2, EXOSC10, SRSF2, ZNF791, RPN2, GPS2, PRRT2, ADAR, WSB1, TMEM63A, IL13RA2, ZRANB2, PKD1, ATAD5, TRMU, PUM3, ZNF397, PYGL, ERV3-1, ONECUT2, CCDC66, KLF6, CTTN, SREK1, SPATA13, SMC4, TRIM33, CLN8, KPNA2, ANKRD10, BRAT1, TRPS1, HAT1, KNOP1, POSTN, ANKFY1, SHFL, MAMDC2, THBS3, MT-ND1, PHIP, ANKS3, APLP2, RAB3GAP2, DNAJC1, KMT2C, PRKD3, CDCA7, TCF25, REV3L, PRKDC, INTS6, ZNF207, CLEC2D, ZNF302, SLC1A3, ZNF331, XRCC2, PLXNA3, PDGFRB, ARHGEF7, TTC14, COL4A1, BRCA2, LSS, ABCD4, LPP, OLIG1, TUT4, RIMKLB, HSP90AA1, CDC37, FIGN, EFHC1, CTSD, AGRN, TIA1, AAK1, HSP90AB1, PIF1, UBR4, KHDC4, COL5A2, PLEKHH2, HLA-F, LUC7L3, QTRT1, SATB2, MDM4, INTS3, MT-ND5, CDK5RAP3, TSHZ2, MOGS, TTF1, BCAT2, SLC35G2, PIDD1, CC2D1A, ZNF692, LRP6, TAF1C, KIF20B, STRADA, IFI16, KTN1, POGZ, SNRNP70, STK4, C1R, SPEG, METTL3, ZNF292, HHIP, MT-CO2, ABCA5, COL6A2, SFXN5, CCNL2, ZNF431, NUFIP2, SERPINE1, ARHGEF2, FRAS1, DDX3X, CA14, TNRC6B, MSI2, B4GAT1, RSRP1, TNFAIP6, LENG8, UGP2, NHLRC3, OGA, IGSF10, DDX46, TRIO, ADGRB2, HLA-A, C6orf141, SYMPK, HSF4, MAP1B, ZMYND8, TDG, TMEM67, CANX, POLR2B, SRSF1, ZC3HAV1, USP14, CHI3L1, SUMF2, PRP4K, ANKRD36C, POLM, DDX17, SETD5, ANKZF1, CDK10, EXOC7, CACNG8, WDR73, WDFY2, SRSF10, HMGCS1, WASHC4, COL7A1, ARHGEF12, POLK, GPATCH2, PRCP, DMTF1, XRRA1, NECAP1, FREM2, PTPRG, HEXA, NUCB1, NSD1, GPC6, TTLL7, ZFHX4, RBM5, ODF2L, PRPF38B, ELAVL2, IFFO1, PLEC, SRPX, STARD3, HDAC10, C1orf56, EMILIN1, CENPT, LAMA5, PDCD6IP, MT-CO1, LOXL3, NKTR, TMEM165, SF3B2, TNFRSF25, LTBP4, CCDC82, NBEA, MOV10, ESF1, SPARCL1, TLE4, LAMC1, CCDC88A, ITGA3, EWSR1, GRN, IGF2BP3, MRI1, ITGB8, IFI44L, NASP, BIRC6, PMPCB, MMP14, CDK13, GATD1, PTPN4, C1orf35, INTS11, ADAMTS4, FAT3, EPN2, CAPRIN2, INTU, COL16A1, PDGFRA, ZFP14, MICA, FAM133B, DTX3, ARGLU1, NOVA1, GAA, ATM, ZNF800, VCP, IRF9, CWC25, TRPM3, MT-CO3, PSAP, DDR2, PRH1, KAT2A, EMC1, SF1, CARS1, MAML2, P4HB, GPATCH2L, COL9A3, LGMN, ZFYVE16, ATRX, CENPE, TEAD1, CREBZF, DPAGT1, CDC42BPA, JAG1, TBL1XR1, VCAN, MICALL2, PLAT, CCT8, HOXB3, ATF6B, EIF5B, PTX3, DGKZ, CLSTN1, NOC2L, DHX15, DPH7, WDR6, SRSF11, IGF2BP2, ARHGAP21, TAF1D, PILRB, GPC2, PTAR1, U2SURP, PAXX, SLC5A3, P3H1, TRA2B, SLC4A7, NCAM1, COMMD2, MT-ND6, DDX18, CHTF18, CLSPN, MAT2A, ZMYM2, NSRP1, SLC38A10, SRGAP2B, VEGFA, MTA1, POR, PCOLCE, PTPRZ1, PCNX4, MKLN1, FUS, FLVCR1, COL4A2, FAM219A, NF1, FRYL, MT-ND4L, MYO9B, DLG1, ROBO3, ATG4B, CDH2, N4BP2L2, TNRC18, RBM39, SOX11, ATP6V0A1, CCDC14, ZFTRAF1, HGS, PNISR, CDH13, GPBP1, TFPI, ANXA2R, LAMP1, EIF4A2, XPO4, PRRC2C, PLEKHA4, ACADVL, MITD1, FAM219B, SRRM1, TRA2A, OGT, CTNNB1, MCM7, NPEPPS, PSRC1, AP4M1, NOTCH3, GUSB, PCDH9, SRFBP1, NOTCH1, RAD9A, AHI1, RNMT, LONP2, SPOCD1, DYNC2I1, NAT16, APP, GPATCH8, BRAF, UBA6, DGCR8, MT-CYB, ZNF638, MT-ND2, CA9, MMP16, NCK1, HLA-B, TMUB2, ADAMTS9, ANKRD28, PGAP1, C19orf25, MRC2, CNTLN, COL6A1, LMF2, PARP14, RBBP4, ALKBH6, HSPA5, MRPS5, CPT1C, PNPLA3, TNK2, HELZ2, CD109, GCC2, SPG7, DPP7, MLH3, FKBP10, RBM26, MT-ND4, EIF4A1, KLHL42, DYNC1H1, TM9SF2, CSTF3, ATP6AP1, PNPT1, EXOG, ANKRD12, PCM1, TRIM56, USP34, TMEM175, PNKP, MT-ATP6, GPAA1, ARID1B, ZNF75A, OS9, GLG1, RORA, GPC1
Column: 12967_2020_2647_MOESM16_ESM.xlsx-DEG_ofCluster2_over3Clusters-id

Genes (10): TP53, CUL5, DPP6, CDK8, BCOR, TP53BP1, AOC1, KDR, EGFR, TBK1
Column: 12967_2020_2647_MOESM13_ESM.docx-0-Gene
Caption: a comparison of two cells which are only different by the TP53 mutation status (TS**13**)  Additional file 13. GBM oncogene mutation profiles. The mutation profiles of the two GBM TSs (TS13-64, GSC11)

Paper: PMC7734785
